Paper: PMC4627227
Gene lists read by software from the paper's tables and supplementary files (Rummagene). Names were converted to human gene symbols, whatever the organism studied; row order is not kept.

Column: oncotarget-06-17938-s002.xlsx-SR_treated_Down_Only-Gene_Symbol
Caption: of downstream target of IL-2, STAT5, is shown in Figure 3A and 3B and **Supplementary Table 1**
Genes (549): SWT1, TMC7, GATA2, GTPBP6, DYNLT4, SP4, OSGIN2, CCDC91, SCD5, TAF8, C1orf50, EFS, CD320, SH2B1, NFAT5, LOC728392, NXPH4, TMEM102, NDUFA1, ZC3H13, H3C12, C8orf58, GTF2A2, ZNF587, DAZAP2, YIPF4, KDM4B, RBIS, DMPK, GALM, ALKBH8, CSF1R, PLBD2, WDR38, ALPK1, S100PBP, LAMA5, CBX8, ZNF678, ZNF714, ZMIZ2, PLXNA3, CTSZ, METTL24, SRP68, PDS5B, SRSF9, IDUA, YIPF2, DLG3, OCEL1, CDA, SLC6A8, NDUFB11, COQ10B, LENG8, TRIP11, CFDP1, TPP2, EIF3A, TMEM33, PRKN, UNC93B1, TBX19, NPIPB3, CNTN1, MTMR9, LRBA, RAB3IP, CEP290, HINT3, HSBP1L1, MAD2L1BP, PRG4, CWC27, CYP24A1, NCKAP5, NKIRAS1, QDPR, GOLIM4, KIF3A, SSU72, CRPPA, SLC2A1, STYX, ALKBH2, CARD8, LRP1, COL16A1, AKAP9, RUNX2, DSCC1, FOXO4, ATP5F1E, PDXK, PDE4B, ATP6V0C, CLDN14, BLID, SUPT5H, IFT46, TECPR1, ZNF774, LRATD2, DPP4, LRRC71, H1-2, PKP1, KCTD15, PLXNA2, ADAMTS13, ZMYND19, MRPS30, HDX, TRIM52, ATP5IF1, ODF2L, ARLN, CCDC126, GORAB, CFAP263, ZNF70, MLXIP, ENTPD7, TLCD2, RLIG1, EIF1AX, RTL1, USP46, INSYN2A, NEURL2, R3HCC1L, ARC, ITGA9, BAZ2B, RAN, ACTR10, LDLRAD2, GADD45A, CEBPB, ANKRD36B, JRK, NTN1, CYFIP2, EBAG9, TIMM23, CD63, WDR90, EPB41L4A, NFYB, GNAL, DMGDH, HES6, TFPI2, MRPL13, PPIP5K2, ANKRD37, CELSR2, MATN2, VBP1, TMEM268, WAC, ZNF438, UACA, TBK1, CWF19L2, CRACR2B, ADGRL1, ZDHHC2, ANKRD26, PRTFDC1, SLC11A2, PCBP1, CTAGE1, YPEL4, TMEM35B, PNN, C21orf58, RSF1, RBMX2, CHD7, ATP6V1D, UROS, CDK11B, NUDT18, XIRP1, SLC25A4, GOLGA4, DCP1A, SLK, CSAD, ZNF503, TPRKB, ANKRD12, LPCAT1, RTL6, NBPF14, ZNF813, MATN1, ZNF326, ZNF43, DNAJB9, GAA, HYCC2, MYPN, SLC25A25, ZNF141, IFFO2, TSTD3P, LAPTM5, EBF1, SS18L1, NUPR1, FAM186B, ZNF117, STX11, SLC36A4, MRPL34, EVI2A, RCCD1, DTNB, SLC67A2, GCSAM, C18orf54, EEA1, CEP152, CRIPT, C17orf58, CNTF, LURAP1, ERFE, C22orf15, OSGEPL1, HERC2, NGF, NME1, KLHDC1, ACVR1B, C8orf44-SGK3, USPL1, NDUFB9, ZNF518B, SCARB1, GGACT, RICTOR, PLD1, ARID1A, GREB1L, LY75-CD302, PAXX, OPLAH, ATP5MK, ADAMTS10, SPEN, KCNK1, EIF5B, VSIG10L, ALG9, TM6SF1, TAF15, GTPBP1, CCNL2, TMEM223, PITPNA, TNRC6B, TVP23B, ZBTB20, COX6C, H1-3, ZBTB25, HSPG2, RPL39, PRKACA, KCNRG, LIN7B, SYTL2, ACP7, ZNRD2, QSER1, TBC1D3, MED29, AUH, EDA2R, BPGM, PLEKHG3, COQ3, ZNRF3, SPATA31G1, RSRC1, IER3, KCNK6, NODAL, KMT2D, DPF3, CCDC159, HAX1, TDG, GFRA2, TM2D1, NPY4R, ACTR3B, SAFB, TMEM255B, KL, ACAP1, CACFD1, ANKRD44, ANGPTL6, SGTB, MYEOV, ADRA1B, CHD3, ATP6V0E2, CSTB, CD302, NOL7, BAIAP2L1, SHFL, UQCRHL, EMC10, CRAMP1, ZFP14, FNTA, MANEAL, PMCH, CPD, CDK11A, LRRFIP1, TRPV3, GNG10, DNPEP, SLC17A7, PEBP1, ACYP2, STK25, PSD4, PPP2R2D, TMED9, GPR4, TRERF1, DNAJC21, SLC16A3, UTRN, INCA1, MAP3K5, COL6A3, RANBP2, SMIM8, ZNF550, IGIP, TMSB10, SLCO3A1, ZNF595, ZSCAN30, UTP11, NTAN1, ACAA1, CLCN2, GRIA3, ALG3, LYNX1, CD72, H3C6, PPT2, HDAC4, GGNBP2, AP1M1, GDF6, WDR59, CD68, ZFAND2A, MREG, LRRC8E, MED26, NDUFA12, ANKRD11, MZT2A, SLC3A1, GPR137C, UQCC3, PDZD7, FSTL3, GIT2, ACBD3, TSLIG3C, BEST1, TMEM225B, PNMA1, ZFHX3, TAFA5, CCL28, ACOT13, SRPK3, SGK3, ATRX, ESM1, SEC11A, RRAD, HSPA2, MTRFR, SLC39A3, BAX, ACER3, SPATS2, PTBP2, UTS2B, KDM4A, HSPA12A, SAPCD2, ZNF821, SOWAHC, FAM3C, TCEA3, BTD, CCDC66, CLDND1, CTBS, PMS1, CNPY2, PLPPR4, KNOP1, ARID4B, SARDH, LYN, LRRC61, IL16, CCDC142, COX17, TTC39C, YOD1, KMT2E, KIF5A, FANCB, GPR158, CSNK1E, FLVCR1, DNTTIP1, APOLD1, SUPT6H, BMP8A, ADIRF, DST, HCLS1, DLD, ZNF497, LPP, MPP3, GTPBP10, LTO1, MTA3, MTMR3, CETN3, PHAX, ADH6, CDC42EP5, NBPF10, TBC1D3C, RUNX3, IGFLR1, ZNF33B, ZNF75D, VMA21, PTGDR2, LRRC4, RASSF5, ERMARD, RIPOR2, EP400, BCL2L11, TMEM186, ATXN7L3, ANGPT2, GTPBP8, CCDC112, ERVFRD-1, ZACN, EHMT2, ZNF10, GATAD1, FTSJ3, DGCR2, PLD5, NBPF8, ADPRM, GRIK2, SMOX, ANXA2, NUDT4, IFT38, CPEB1, SLC9A5, SOCS3, TMPPE, MAPRE3, PAMR1, PTGFRN, CNTLN, TRMT13, APCDD1L, TFPT, SDCBP2, CEACAM19, PDLIM3, POLR1C, ST8SIA2, STARD9, IFNAR1, GTF2H5, KRT15, FAAH, PLEC, SIK3, CHPT1, FHDC1, COL5A1, ZNF197, TMEM208, DISC1, PLP2, CDKN2D, SYPL1, PAX3, NUDT22, SLC23A2, ZNF93, CLK2, ABHD3, NCOR2, PRR18, COX20, FLNC, AGAP5, EMG1, FBXO10, NBPF9, NBPF20, LAMTOR2, N4BP2, FKBP1A, SLC7A11, DNAJC5, DYSF, GLMP, FAHD2B, MATCAP1, NPHP3, ATXN2, MXI1, TRMT1L

Column: oncotarget-06-17938-s002.xlsx-Down_Intersect-Gene_Symbol
Caption: of downstream target of IL-2, STAT5, is shown in Figure 3A and 3B and **Supplementary Table 1**
Genes (91): RPS24, PFN1, ADRA2C, RPL29, KRTAP4-12, GPRASP1, IFI27L1, NAA15, H4C6, PTTG2, MAB21L1, H4C5, CHCHD5, SSBP1, RPL37A, ANKRD9, CEP83, MYB, THSD7A, FGD4, PLCB1, RPL38, PDE1A, SP110, SNRPD3, SLC43A1, IFT57, TJP2, MNS1, RPL35A, ZNF485, PKMYT1, RPS19, ELOF1, RPGRIP1L, PTRH1, TRIM46, SOCS2, RPL27, POLR2F, CAMK1, CDC7, H4C12, EMC6, MEAK7, NDUFS6, PPM1L, LRP4, RPL23, SNRNP40, GIPC1, MID1, MRPL46, RPL37, APH1A, VPS33B, LIMD2, MRAP, OXLD1, RPL8, H4C4, PLA2G4A, ERI3, NUDT11, SLC12A9, SCIN, KIF20B, NUCLEOLIN, ETFB, MAP2K3, RANGRF, H4C8, PFDN6, RPL14, TRIAP1, CERKL, HYPK, SUPT4H1, SLC25A6, H4C11, RPS27A, ZNF90, COX6A1, TMEM200B, ATP5MC2, NEFM, CACYBP, CCDC78, GTSE1, CCDC18, ADRA1D

Column: oncotarget-06-17938-s002.xlsx-SEN_treated_Down_Only-Gene_Symbol
Caption: of downstream target of IL-2, STAT5, is shown in Figure 3A and 3B and **Supplementary Table 1**
Genes (1633): FAH, MRPL38, ARL4C, NACA2, TSPO, CNTRL, TCF19, EHHADH, GCDH, C6orf120, H2AC8, CSNK1G1, PRKDC, RAB3D, CCS, EIF3K, RPL36, PIGQ, MICOS13, TRIM6-TRIM34, CHN1, PFAS, LITAF, APEX1, ARHGAP1, H3C2, IRAG1, KIF2C, NDUFA10, ACTA1, RAB40B, WDR55, ANAPC13, ARMC9, CTF1, ANKRD33B, PDCL3, PHETA2, SACK1D, ARPC4, DRG1, H2BC14, DUS3L, ARL6IP1, KIF20A, RAD51D, SLC27A4, HMMR, PLCE1, AOX1, DNMT1, NFIA, DDX39B, CEP128, RHD, LYRM4, SF3B3, CFL2, KIF11, RASIP1, ISG15, SF3B4, GASK1B, SHF, TMPO, FLT1, MBLAC2, EXOSC6, HELLS, ZNF420, BUB1, TMEM203, H2AC14, NDUFA7, H3C10, POLR1B, ZNF443, DHX16, UGCG, APEX2, SLC35A4, KNTC1, KAZN, TRAK1, CYTH3, RAB34, SNRPB2, MB21D2, CYCS, OLFML2B, KIF22, QPRT, GSTK1, CNKSR3, LAYN, TTC31, MRPL12, PDGFA, POLR1F, NCAPD2, ARHGDIA, KIF23, GALNT6, BORA, ZNF703, NASP, RPS27L, CCT6A, RASSF3, DRP2, PTPN22, GRHPR, PTCD2, JPT1, TCF21, NUP85, RBM45, NEK2, TMEM177, AMD1, RGN, ANK1, MAGED4B, TNFRSF12A, NDC1, PTBP1, MRPL53, CAVIN3, PHF5A, TUBA1B, ANO4, APOL2, ALDH1A3, RBM12, NR2F2, TOP2A, MATCAP2, CUTA, CNOT11, GTF3C5, PSMD9, COPS6, EIF3I, GBGT1, VPS9D1, LZTS1, NOX4, TRAIP, CNDP2, PRR16, H2BC3, HDAC9, EED, SLC35D4, ZWILCH, NAA38, CCND3, LCORL, H2AC21, EID2, GPX1, BTN3A2, ARGLU1, TMEM256, SPC25, NOAZFP, H4C2, ANLN, XTBD1, PSG4, ST6GALNAC4, TAF6, IPO11, ACP5, CALHM5, FDX2, CLEC14A, MKI67, PHACTR4, MRPL4, DDX39A, DCTN6, ELFN1, MCCC2, ZNF133, TMA16, POLR2E, CDK1, ATP5F1C, NEDD8, YY1AP1, NCBP1, BDH2, FLYWCH2, PSMC3, TRIM21, KIF18A, CCBE1, TOMM34, LAMA4, LACTB2, DUS2, ZNF780A, HMOX2, HACD4, IFITM1, DES, CRACR2A, MTCL2, NEIL3, PDGFRA, STX18, PSMB3, RAMP1, CCDC88A, PPA2, FKTN, ACOT1, FARSB, UTP14A, RPS6KA4, URB1, RACGAP1, SPOCD1, PKIG, YJU2, PLPP7, BOLA2, SEMA6D, TEDC2, EIF2D, CHMP6, SSTR1, LMNB1, LTBR, ABCE1, DNAJC17, MRPL40, CEP78, PPT1, PMM1, DEPTOR, SIRT6, PMAIP1, HMBS, RPS7, TRIP6, ZNF565, CENPI, DSEL, BCHE, TLN2, ANKRD39, RPS6KA2, TUBA1A, H2AC11, HSPBP1, PSMD13, STARD3NL, HAUS1, ESCO2, MC1R, DRG2, PRKAA1, GNPDA1, SFRP1, SHCBP1, SSH1, MRPL24, MRPL11, WTIP, NOL6, NSD2, SLC50A1, CTPS2, KRT34, PRRX2, PLEKHH2, PRKAB1, CLIC1, ITPA, UTP15, EFTUD2, BLVRB, PHACTR2, FAHD2A, PRXL2C, UTP20, PNPLA4, NUAK2, C3orf52, TPK1, MRFAP1, HS1BP3, RAB9A, PARP3, EVA1A, LAS1L, PAFAH1B3, CINP, LMOD1, ANAPC1, TADA3, SAT2, PRPS2, RWDD1, TUBB4A, CCNA2, OLFML3, NTNG1, CCN1, PSTPIP2, NAPA, RPS6, GEMIN5, HYI, NTMT1, PDCD11, COPS9, MYBL2, KLF16, SPC24, GOT2, SYNE2, C1QBP, TCEAL7, EMILIN2, UBAP2L, RPL32, DPM3, PLEKHA4, MRPL57, BRCA2, ABCC9, WDR5, RABL6, CDPF1, MYOF, SLC5A6, ABHD17B, MAD2L1, CCDC85A, RPL23A, CDC14B, SNAI2, LMNB2, TKT, STAP2, MAPRE2, MGMT, SEC61B, PMF1-BGLAP, SERPINF1, DBF4, CUEDC2, PCLAF, UBAC1, COX16, ATP5MJ, PEAR1, COLEC12, STEAP3, ELN, EXOSC5, MCF2L, ESRRA, DNAJC30, CSE1L, NUP214, SZRD1, H2AC12, RPS5, MUS81, MRE11, MCTS1, DGCR6, CTTN, SLC19A1, DMAC2, SUSD2, BASP1, DLGAP5, IMP4, SLC25A5, CCAR2, VPS72, NEK6, CMC2, AMOTL2, GET3, MCM4, ARPIN, DKK1, ZNHIT2, ACTR1A, LDHB, PSMB7, CUL4B, METTL18, KITLG, ZNF341, LRFN4, LRIG3, HACL2, SPAG5, ATP5PD, PTRH2, INTS13, RSAD1, CWF19L1, GDF5, CARS2, KRTAP1-5, PTX3, NDUFAB1, FBLN1, CNN1, CPXM2, MMP3, PSMC2, DDX49, STEAP1B, PNKD, H3C14, CYRIA, MCM5, MED13L, CD248, EXD3, H2AJ, SUGP2, MDN1, MYO1F, PMVK, PHB2, TUBB2A, USP10, DIAPH3, CLN3, RPL18, PTPA, ZNF22, KNSTRN, TOMM5, EIF5AL1, THSD4, PHF2, ARHGAP11A, KARS1, MTNAP1, NPHP1, TRMT2B, NOL11, ZNF688, LGALS3BP, HAND2, FBXL12, PSMA5, PLEKHG4, RPL18A, TIAM2, JPH2, RIPOR1, BZW2, HOXC11, VRK3, NEMP2, ZFP36, UNK, PCYT2, QRSL1, PRELID1, MYL6B, RPL22L1, NUP188, RAD51, PCOLCE, GRWD1, CALD1, RNF26, H4C3, MAPK12, NUP93, RBMS3, HNRNPK, NUP155, SUPT3H, CDCA5, CENPO, ANAPC7, PINLYP, EWSR1, SAMD3, PDHB, GALNT5, ATP8B1, ZNF512, URM1, BLVRA, TMEM119, HPF1, ALDH16A1, B3GALT2, NOSIP, PTMS, NRM, CHAF1B, C9orf40, CKS2, AJAP1, HIGD2A, METTL3, LAP3, TUBB3, CORO2A, ILK, ANKRD52, H2AZ2, OAS3, CISD3, RPS2, NUBPL, TGFB1I1, KPNA2, SAE1, POLR2L, RAD54B, RNASEH2A, RPS15, CDC25B, PLK4, ZNF239, NAP1L4, RILP, XRCC3, PI4KA, WDR13, KLHDC8B, TTK, GPX7, CITED2, ATP5MC3, SDSL, POLE4, H4C14, RPA2, PRPS1, XYLT2, PMPCA, WDR77, METRN, PAF1, RPL5, DMAC1, TUBB, VAT1L, TPM3, RPL22, ZNF462, RUVBL1, AARS2, LRRK1, TLE4, EXOSC2, GINS2, CPNE2, PFDN1, SSRP1, PDHA1, NF2, H2AC13, WNK4, CENPT, TMEM220, TPM4, RANGAP1, NUSAP1, GMNC, RPS26, HROB, PARPBP, COX7C, NAPRT, ATAD5, GALNT15, BAIAP2L2, ADCY3, NEDD4L, CCL2, RFWD3, TUBB2B, E2F4, PFKM, PBK, LRRC59, TMA7, RAB4B, ADGRD1, PDCD5, DHRS4L2, TNC, IL7R, ZNF629, ASIC1, POLA2, FUS, FUBP1, SF3B5, PAGR1, SLC37A2, MDK, TOMM22, NPM1, THAP3, FRMD6, CFL1, SDC4, KHDC1, BAG2, EIF5A, TEAD2, PLPP3, DYNC2I2, FKBP15, BEX3, DIMT1, MMP17, ZIC1, TRPV2, PSME3, H4C15, DCAF16, STMN3, WDFY1, SCRG1, KIF4A, TMSB4X, ATN1, RUSC1, BRAT1, MED7, COMMD1, STING1, MRRF, EIF3L, MYL9, DARS2, TRMT2A, RPS8, PCNA, HAUS4, ENOSF1, TICAM1, COL18A1, ENG, SKA2, ADAMTS3, PLPP6, NEDD9, RCE1, CYP26B1, SSB, RPL13A, ANKRD13C, METTL1, DALRD3, UQCC5, ZNF618, BRD7, BCS1L, PLIN3, ESPL1, BUD13, GPSM3, PLEKHG2, OSTF1, RPS18, PARP9, RPL31, NDUFB7, SFSWAP, RPL11, SSNA1, CEP41, PNPT1, DENND6A, AGO1, FZD2, ATP6V1F, VASP, ZMAT5, MCM7, PYCR3, H2AC4, CIP2A, CCNJ, CCDC71L, ACTC1, FLAD1, GRK6, PSMB5, RPF2, FSCN1, MRPL41, GBP2, UBQLN4, NAT10, CACNB1, RITA1, MCRIP1, LSM4, DIRAS3, DCTN2, MED22, PCDH18, CNN2, CADPS, GMNN, RPL24, MRPL21, DTYMK, UBE2D4, POLR1A, ENPP2, ASF1B, RPS9, DEPDC1, SYPL2, TAF5L, HNRNPL, H3C11, RPL26L1, EEFSEC, CDK2, PPP1R35, SPATC1L, H3-3B, FIRRM, NIP7, FASTKD2, CIT, MCM3, GALT, CABLES1, PISD, SLC25A3, SURF6, C1R, NOC2L, SRF, SLC27A5, HSPB2, TRMT61B, HSP90AB1, RBM14, PALM2AKAP2, MED16, RPL7A, TBL3, LARS2, CCDC85B, EXTL3, NDUFA3, PTCH2, SAMD12, IER5, NDC80, ABCB7, TNFRSF14, ERCC6L, SPSB2, OAF, APTX, NCS1, KLHL20, MRGPRF, MEIS1, CTDNEP1, MRPS34, STMN1, IFI27L2, AFG3L2, CDC45, MYO19, MYL6, PIERCE1, TMEM141, UBAP2, PENK, TMCO4, POLH, NDUFV2, FES, LSM2, PGGHG, SYDE1, HMGN4, TRPC4, STOM, WDR6, RELN, DTL, ILF2, MCM8, CASP8, MRPL33, FAR2, BPNT1, PIMREG, CDH24, PSMD5, CIMIP2A, CALM3, HOXC8, MRPL52, UBE2C, RPL12, ILF3, HNRNPA1, GINS4, SYNJ2BP, PSMB6, RPS16, CCHCR1, ALAD, GALK1, RAB3IL1, MAP3K1, RFC2, ANKRD29, CCNB2, FLOT1, ZWINT, PSMA6, PRSS12, RAC3, MED30, IFI35, CLEC11A, TDP1, ARPC5L, POLR1H, ABT1, KIFC3, BCAR3, RABEPK, CBX6, CENPH, FRMD3, TMEM107, OXCT1, TMTC4, HSD17B10, ALYREF, GJC1, UBA3, TSSK3, CD109, RPL10, KCTD20, C19orf53, TCEAL4, NIPSNAP1, ANKRD34A, UQCR10, COX8A, NEURL1B, SERPINH1, MSTO1, TAP2, STRBP, PSME2, MYO1E, VTI1B, ACTA2, MRPL16, MRPL9, METTL27, IFT81, IKBKE, TRMT112, RPL35, OXTR, PSMA7, PSG3, PTTG1, SSR2, SPAG7, EXOSC7, BNC2, SMAD3, HECTD3, ZFHX4, IL15RA, H2AC6, KCNK2, TMEM97, MEST, PREX1, MCM2, MAP3K20, UBE2T, DOC2A, THSD1, AKR1C2, HAUS8, DCTPP1, NAE1, CS, RAB32, PSRC1, CDC20, ANAPC2, MTFR1L, TUBA1C, ADAM33, BANF1, ORC6, NLE1, FIGNL1, DCLRE1B, MCM10, H2BC21, RPL27A, EIF6, MMP1, TSEN54, POC1A, IQGAP3, MT1A, ITFG2, OAT, RPL39L, ANXA11, FOXRED2, AURKB, CARD10, GUF1, PIGU, NPRL3, LAMA3, DENND2B, TLNRD1, KYAT1, CDCA8, TAGLN2, PSMG3, RFXANK, COG4, ZNF367, ARHGAP23, SNRPC, MRPS18B, APOL1, ZNF589, SULF1, NRK, APOBEC3B, COPS5, H2AX, ZNF441, RPL34, CDC42, GGT5, SYNC, RPLP0, EEF1B2, AARSD1, ERAL1, NOPCHAP1, DOP1B, MAPKAPK2, TXNRD2, XRCC5, FGF7, TP53I3, ACY1, SMARCA1, CLN6, MPG, SLC25A24, ALPK2, H2AC7, MEF2C, SERPINB9, RTN4IP1, GLUL, CLPB, FDXR, CHAF1A, MRPL23, RAD23A, STIL, MRPL30, FAM13C, SUCLG2, CDT1, SUSD3, PYCR2, RRM2, SLC16A7, NANS, MOV10, SYNCRIP, RRP9, CISH, PSMB8, PRR13, SNRPA, ANXA10, BOLA1, FAT3, TRAF2, CHCHD3, GSTCD, KIF17, H2AC16, FEN1, DAPK3, SPECC1L, CFAP418, KIF15, UCK1, CPNE8, PHF19, SGO2, ENOX2, ZNF669, SMIM11, SNRPB, POGLUT3, SIRT2, CEMIP, RPL36A, EGLN2, ABCB9, TPM2, C1QTNF5, HES7, STEAP1, PSMB9, TBL1X, AURKAIP1, NCAPD3, RPUSD3, ALPL, THBS2, ATP5MC1, APOBEC3C, WDR18, ASPM, TAP1, RAD51AP1, FBXL18, TNFRSF1B, GSTO1, MRPL20, LY6K, S1PR1, RNH1, SOD3, SLC7A14, PIGC, PCSK7, RRP15, TNS2, TAGLN, ADAMTS2, HSD17B14, ADGRA2, HECW2, C1RL, ACADS, PPM1F, TRA2B, SKA1, RGMB, FRY, TRIM17, POLQ, RRM1, RPL26, CHEK1, MAGOH, PDF, RPUSD4, PRPF19, CCDC167, DHRS4, METTL17, AK1, FBLIM1, ATP5F1B, GALE, LCOR, TOMM6, ATP5ME, HNRNPF, PPP1R14B, CDK4, MAPKAPK3, DPY30, CYB5R4, C5orf34, CCNB1, ZSWIM7, CSTF2, THBD, CTSL, TTC1, PRH1, TRIM65, PHB1, TRIM14, ZNF496, MRPS12, STAB1, CENPW, CEP55, TXN2, EN1, LRRC8A, PARP1, MELK, H2AC17, PABPC4L, KIFC1, ISOC2, TWIST1, CPS1, RGS20, RRP7A, CEBPD, RPL15, H2AZ1, CCDC86, CENPE, OSGEP, TNFRSF11B, CDK5RAP1, TALDO1, ACYP1, MGAM, UBE2S, RPS4X, LAMB1, CPEB2, CENPF, NXN, TENT5B, SLC43A3, RBPMS, TPX2, AKR1C1, SLC39A1, BDNF, MVD, NCAPH, NCAPG2, TROAP, SRI, TIMM13, GLI3, NME2, IMPDH2, FGF5, AK5, PGAP3, TSC1, PRIM2, FAM228B, NREP, EGFR, CLIP3, ADSL, SELENOH, HNRNPM, PRKX, VAMP5, SIRT5, C12orf75, GREM1, UBA7, SPIDR, MAPKAP1, ITGA1, SNRPF, AP2S1, PARP10, ORC3, CD2BP2, WDR4, SDHAF3, GRK5, MRPL36, CDC42EP1, NPTX1, RAD18, SKP2, IFI6, PDLIM2, CCT2, RPLP2, TNFAIP1, C8orf88, MAP3K14, RPL10A, CDKN1A, TREX1, PRR11, NDUFV1, CCT4, NCAPG, MMP12, RBM47, SLC25A40, MEX3D, CYSTM1, DHX8, TYMS, SLC25A22, GATB, PEX16, RACK1, BCL7C, AURKA, PIF1, NDUFB6, TUBB6, TCF7L1, ARHGAP31, STRN4, ERCC2, KIT, BICD2, PMF1, CDCA2, NACC2, MRPS15, SERBP1, BCAS2, VPS25, COQ4, ACTG1, SARS2, SHC4, GNB3, NOP53, COA4, HNRNPD, CDKN2C, DTD2, APEH, BUB1B, INTS12, PRAG1, EPHB4, TEX10, GAPDHS, ACOT9, TRIM68, ZNF526, FANCC, IFITM3, ECT2, NUF2, FOSL1, SMAP2, TANGO6, PTGER2, SELENBP1, TUBG1, RFC3, TTYH3, IL1R1, SIVA1, SLC25A10, VILL, HPS1, TK1, H2BC17, HYLS1, MEN1, TACO1, PSMD1, GTF2H3, TCEAL8, RPL9, MDH2, DUSP14, CKAP2, LMNA, RBM10, CAMKMT, GPC6, METTL4, FAT4, CDC25C, NICN1, GSTA4, ODF2, EEF1G, CSKMT, EIF3E, EMP2, IFITM2, FAM53A, ANP32B, RPL28, DYNLT1, GNG11, GAMT, DNM1L, H2AC20, DAB2IP, ANAPC10, RALGPS2, TRHDE, DPM2, SMIM29, LSM7, BRIP1, HMG20B, PLA2G5, CROCC, MTHFD1, TMEM160, UHRF1, EIF3G, HAS2, HNRNPR, ASB6, H3C4, SCFD2, GFOD1, ARMCX1, KRT31, NAXE, EXO1, ZNF574, PRRC2A, FILIP1L, CNOT9, C5, NHP2, AEN, GSS, CCT7, SH2D5, NAV2, U2AF1, RBM48, REXO4, AP4M1, DNAJC11, STMN2, KCND2, SLIT2, ALDH3B1, RANBP1, ATP5PB, PSG1, GINS1, METTL13, EIF3F, CYC1, ARID3A, TANC1, OSR1, PSMG4, LAMTOR1, PRC1, ZNF473, DAZAP1, ZGPAT, SHROOM3, RPL19, BORCS8, CAMK1G, ZNF865, UBL5, GBP1, HARS2, GLO1, CCDC24, IRAK3, TEAD4, MAMSTR, MIGA2, SEPSECS, ANKRD50, RPLP1, AXL, ITGA4, ALDH1B1, NEFL, RPS13, INPP5E, TACC3, CDKN3, TRIM58, RPS14, PPP1R11, SIGIRR, EIF4A1, DHRS11, EEF1D, NAT14, KLF7, PLK1, UBE2L6, QNG1, USP13, GAS2L3, MED9, AMBRA1, NMB, RUVBL2, RFK, GDI2, LRRC2, PA2G4, MRPS18A, RPL4, SRRM1, GFUS, ADISSP, ELOVL1, PTGES3L-AARSD1, CPNE7, TMEM171, ZNF256, HMGB2, CEP89, MRTO4, S1PR3, MAGED4, MIEN1, CKAP2L, MRPL51, KNL1, NOP16, NOP58, RPL6, CYB5B, RHOD, H1-5, RBM14-RBM4, CCT5, MRPL14, PCGF2, CDCA3, CENPN, NUDT16L1, PDE7B, MED11, SKA3, NQO1, USP1, KRTAP2-3, SPOUT1, BAK1, TBC1D31, MAGEC2, S100A3, TSPAN10, ESD, HINT2, SGK1, THOP1, PPARG, DGLUCY, NARS2, NDRG4, NNT, ODAD2, FOXF1, WASHC5, TRIP13, FBN2, TRIM59, GAS2L1, SUOX, CAD, C11orf68, AHRR, SH3BP4, ACKR4, SMARCB1, MAPKBP1, DEMA1, UQCRC2, FANCD2, PHYHD1, ARNT2, SNF8, RPS23, HYAL2, TMEM39B, RPS3, CDC42EP3, SFPQ, SHISA5, CPT1A, CDCA7, CLSPN, PPIH, CBY1, CENPA, APOBEC3D, HMGA1, COA7, NUP133, H3C15, KIF18B, BBC3, ASAP1, FBL, ADH5, DHODH, MLX, TELO2, RRP36, ELP1, RPL13, USP40, NR3C2, CENPM, FBXW5, BUB3, KHSRP, MAZ, EML4, EVA1B, KLHL22, EHMT1, ALG8, B4GALT3, H3C3, BIRC5, SNRPD1, ELFN2, SV2A, ATAD2, WDR62, MPDU1, TTC38, G3BP1, STOML2, H2BC15, CDCA7L, RPL7, PEG10, HNRNPA2B1, MRPS11, CTSC, EPS8, CABP7, CMC1, NONO, GABARAP, TIMM17B, ATP5F1A, REEP4, MRPL27, NPM3, PIP5K1A, RFC4, NPR1, MRPL55, LYPLA2, TCF7, AGK, HSPD1, MRPS27, FOXM1, ZDHHC12, NIBAN1, TFDP1, KIF14, GSDMD, TRUB2, TTF2, KIAA1755, ZNF576, BOLA2B, NDUFS8, LDB2, C9orf85, MRPL50, TIPE1, AKAP12, MFRP, DLX1, POLE3, CCDC28B, HJURP, UTP18, YWHAE, CYB5A, RPSA, CLDN11, AHCY, ETS1, H4C9, COX6B1, SCAMP3, SNRPD2, HERC4, RPL3, STAT1, NME4, SSH3, NDUFAF8, PEPD, ZNF7, PHLDB2, HMGB1, SUV39H1, CACTIN, H3C13, CCDC15, INTS11, FGF2, KIF4B, HNRNPA1L2, FPGS, LRRC20, TUBB4B, ARMC6, STK36, SPHK1, C1orf74
